Paper: PMC8592943 (part 2 of 2)
Source: Rummagene, which extracts columns of genes from supplementary tables. Genes are given as human symbols even where the study used another organism, and not in the table's order.

Column: DataSheet2.XLSX-Sheet4_Methylated_genes-Intersection
Caption: Click here for additional data file
Genes (319): TMEM259, CACNA1D, SLC41A3, SNPH, RERG, TXNRD2, NUBP1, PPP3CB, NEURL4, ACYP2, AMDHD1, TMEM71, ABL2, PPP1R18, ZNF415, ZBTB17, PLEKHA6, HSF1, C3orf70, CDK3, TXLNB, ANXA8L1, CHST2, AVL9, TRO, DRC9, VOPP1, B3GNT9, CATSPERB, APBB1IP, INTS1, MINPP1, FZD7, NR2F2, FETUB, HP, PRAM1, SRCIN1, CACNG1, CPNE4, CNGA3, GJA1, PLCE1, CCDC137, XRRA1, EXOG, COLGALT1, CEACAM5, B4GALT5, CXCL8, MUC3A, SPOCD1, KLHDC2, ADA, RAD51D, ELP3, HCRT, TGFB1I1, CCDC18, OTOL1, PLA2G10, BPIFA3, OR10A4, DRC8, TTPA, SLC51B, AK9, USP20, C11orf96, JAM2, REV1, ADPRHL1, ABAT, ASCL5, AVP, ATOH1, GLRX5, EDDM3B, TLK2, HCAR1, PTHLH, GNAO1, NR2F6, ZNF697, SLC6A15, ITGA3, HCN4, CELA2A, BAIAP3, NPEPL1, TTC9B, PPFIA2, GTF3C2, INSM2, KRT75, OR10H5, CYP1B1, SYNGR1, DYSF, HPCA, ZNF668, SNAPC4, YEATS2, PLD3, OTOGL, FBXL5, ACAD11, EPS8L1, PIWIL4, CERS1, ACER3, TEX28, MAD1L1, CTC1, CD14, CILK1, SUN5, CTRC, SUMO3, CNN3, DUS3L, ELOVL4, DGKA, FLYWCH1, FAM110C, PLEKHO1, PARP10, GPR135, MYO3A, LSM4, SCRG1, SIGLEC5, TTF2, OR1J4, TMEM101, VPS9D1, PDE7B, SYNGAP1, SLC17A4, TLE2, NENF, RWDD2B, SLC24A3, PKN1, FBXL19, CNTF, OCLN, MFGE8, ARL4C, ARHGAP40, PLS1, TESC, C10orf120, STK32C, SHANK2, GABRA4, RELN, PRR14, PANX1, FABP7, MYH15, UGT2B10, PIK3R1, NEDD4, FUOM, PIWIL3, AGAP5, HMCN2, AUNIP, RALGAPA2, MYL10, SOBP, TUBD1, VSTM2L, CACNB4, JOSD2, MAPKBP1, PPARA, TNFAIP1, LMAN2, OR1J2, SRD5A1, DLX3, DGKZ, ZSCAN31, S100A4, GYPB, SHKBP1, IZUMO4, BPIFA1, SLC25A20, CCNG2, H3-4, GNAL, LRRC26, DIS3L2, KDM4B, CFHR2, CCDC86, RIMS3, ANKLE1, ROPN1L, RALA, PREX1, SNCA, CRB1, TEX2, KLHL17, G0S2, SPNS2, CAPN13, HPF1, ANO1, MICALL1, FBXL6, LDHAL6A, EEF1AKMT1, ADAMTS7, REC114, DNM3, CORO1C, RGR, BPIFA2, RAC3, KIAA0319L, YIF1A, SRM, GNS, PRB1, FCGBP, MPC2, TBC1D24, RAB4A, FBXL13, SDSL, ATF6, CPNE6, RAB40B, NRBP2, OXER1, MPEG1, BRAT1, MLYCD, GBP6, HTRA4, PSPH, ADH5, TMEM45A, CADPS2, USP50, TMEM222, DKK3, SHOC1, PHLPP1, KIAA0513, ZSWIM7, TJP3, XRCC6, CCDC71, PPP1R12C, ADAM8, WFDC8, MIB2, CARMIL3, ATP13A3, HECW2, ATP2A3, MSH4, DUS1L, CELA1, ZHX2, RFX2, JPT1, HS6ST1, LRRK2, SBK1, DNM2, SLIT2, TMEM127, CABIN1, TNFSF11, HPS3, PAK1, OR1E1, SPSB1, MAP1LC3B, UBIAD1, KRTAP5-2, CD81, FHL3, SHOX2, KRT24, CRYAA, CRMP1, PLPP2, ACTL6B, SELENBP1, TMEM181, CD3G, TRIM54, ESYT3, CBY2, ZNF414, ITGA5, NDUFB10, EIF5A2, DCST1, AGK, FAM181A, FCGR2B, CYFIP1, CYP2C19, KHDC3L, CTNNA1, HGD, SYT7, OR13D1, HECTD4, GTSF1L

Column: DataSheet2.XLSX-Sheet5_Cox-Gene
Caption: Click here for additional data file
Genes (1123): NUCLEOLIN, C4A, POP1, FAM47E, TXN, FOXJ1, IMPDH1, ZCWPW1, FLOT2, KNSTRN, CASR, MOCS2, HNRNPK, PCDHGC5, TTC21A, LRTOMT, KANK3, ZBTB46, GPR176, MINDY4, UBE2T, TMEM252, SH3GL2, NAE1, FIRRM, ANKRD42, KIAA0232, GJB2, ACSM1, SACK1B, PHLDA1, TNFAIP3, NOL10, TMEM192, ANKRD24, FBXL17, ERLN, NOP16, TAF1A, ABHD14B, ADIPOR2, ZBED3, MYOCD, BLOC1S1, BUB1, CTDSPL, VCF1, YKT6, PPOX, CDKL3, CLDN3, AKTIP, FRRS1, KLK7, PANX1, RRP12, BLOC1S5, TRIM28, GJB1, DNAAF11, FN3K, RPL7, RUBCN, PRKAG3, CAP2, SHROOM3, NUDCD1, GALM, TMEM45A, SCIN, ADA, SOWAHA, ADM, C1orf210, MAT2B, SHISA9, PDPN, TRDN, PXK, ASAP1, NPIPB9, GPRC5C, ADAM17, DRC10, NEK5, SELENOK, SPINDOC, OCLN, LDLR, RBPMS, MMP24OS, TTPAL, TNC, GTF2IRD2, FPGT-TNNI3K, KLKB1, DNAI4, HINT2, DSCC1, ZNF33A, SMPD1, ZNF844, UQCC1, RIOX2, GPC1, FZD4, CCDC200, PPP2R1B, FGFBP1, MAP3K3, NAV1, USP46, LRP12, ZNF442, RAB3IP, EDC3, DISP1, VCF2, FAM151B, ZNF444, ZNF432, PITX2, MYL2, FERMT1, ECHS1, AQP7, PSMC1, PEX11G, LHX5, SLC25A4, ERBB3, HES7, KCMF1, C10orf143, VAX1, ARPC5L, TM4SF19, NRBF2, FXYD2, ZNF487, ZNF44, MMP12, SNAI2, KLHL14, ZNF799, SLC25A38, SH3PXD2A, ARSD, KIF9, TET3, PNLIPRP3, HCAR2, SLC44A4, OCIAD2, MVD, KIRREL1, SULT1C2, KRT79, ASPA, RORC, MRPS25, SPATA6, NOP58, FMO4, FCHO2, TIMM8A, CMSS1, SLC25A53, CYB5D2, DCAF13, BTN3A2, ELF3, DDN, TRIP13, MRPL54, TENM2, PGCKA1, PYROXD2, ITPRID2, TOP1MT, PPAT, TMEM205, ARID3B, ABCB1, OXER1, HAVCR1, RALA, NAA60, CCDC40, MMAA, YWHAQ, NCAPD2, ANP32B, MYO6, FCAMR, EFHD1, CLYBL, LIAT1, RCOR2, PAQR8, WDR75, TPM4, EPGN, EFCAB5, MT1X, COLQ, DSCAM, CYFIP2, RAB36, TJP3, ACBD5, AP4B1, NDUFA13, FOXP2, TRAPPC13, NRDC, ARRDC2, ABHD14A, IGF2BP3, NRL, PFDN2, ZNF684, ACSM3, RGS20, BAG3, ACKR3, EIF4G1, DHRS7B, FSCN1, ZNF441, USP14, NOLC1, GKAP1, RIPPLY2, PECR, MITF, RBM47, SLC6A12, SPATA12, C8orf76, BCKDHB, HESX1, NECTIN1, PDK2, DNAJC28, UQCC5, TNFRSF14, DRC12, SMNDC1, GPR87, MFSD8, ZNF302, NEB, CKS1B, ATP2A2, OCEL1, MSL2, RALGPS1, GABRA3, FRMD6, KLHDC1, ZNF396, MTFR2, LRRC27, ARL4D, PAFAH2, COL12A1, MAP2K1, CXCL8, HIGD2A, FMC1, DZIP3, AMOT, EMP1, KPNA4, CCT7, TST, ZFP2, SVIP, ANXA4, ZNF852, SERPINB7, TCTN2, MN1, LRFN4, CRYZ, MACC1, KRT77, CACFD1, SLC67A1, YEATS2, ACP7, PUS7, TOMM40, FAM86B1, CYP4A11, CSNK1A1, SLC16A1, DHX58, B4GALNT1, TSPAN33, TOMM20L, LY6G5C, PIERCE1, YBX1, DCUN1D5, CUTA, DALRD3, IL17RB, MYO18B, TUSC2, IQANK1, LOXL2, MED6, CNDP2, RASSF7, LIPC, PAK2, ZNF214, NOSTRIN, TGFBI, RNLS, AKAP5, ZNF555, TYRO3, ARHGEF9, GLOD5, TRAPPC2, CARF, LAMC2, PCCA, TRANK1, GHDC, ARID3A, CADPS2, C4orf33, TSGA10, PSME4, MROH8, MAST3, OSBPL7, NAA15, INPP5D, APCDD1L, TMEM175, KLC4, TADA2B, MRGBP, CTPS1, ANXA11, RBFOX2, PPIF, OXNAD1, ANKS1B, RNF26, CDPF1, N4BP2L1, ZNF141, ENO1, MTFR1L, ALDH3B2, ZFP64, MYC, ZNF763, S100A13, PREP, SH3PXD2B, EXOC6B, FST, CTNND1, PARD6B, MYRIP, UBR5, NDRG1, UROD, GTF2IRD2B, TMX4, METTL8, FBXL18, SLC6A15, HBEGF, DPCD, CRB3, TREH, CDCA4, SLC7A5, ECT2, KCTD6, GJA1, SLC44A3, HNF1B, GALNT2, MGRN1, PEDS1, TSPAN5, ADAM22, PUDP, SLC6A20, MAFG, MTARC2, ALDH6A1, EIF2S1, GNG4, SLC2A11, SKAP1, SKP2, GSTK1, ZNF114, FRMPD2, PUF60, LRMDA, CLN3, HK2, ACTR3C, GRAMD2B, PIH1D2, PDHB, PSMB5, CRACDL, VRK3, MAPK12, CDCA5, SAE1, POPDC3, PCSK4, CCDC157, WDR43, XPOT, CEBPZ, CAVIN4, SACK1D, GMPS, XG, CRELD1, PPP1R18, SYTL2, TMEM143, AGFG2, TRAF7, SRR, AR, LACTB2, GORASP1, ALYREF, TCEA3, GART, UCK2, LVRN, EXOSC2, LAMB3, BOP1, COL5A3, NSUN2, NPSR1, COQ7, ZNF620, CCT2, FOXM1, RAPGEF2, SART1, PTER, HAPSTR1, DYNC2LI1, ISCU, FLRT2, ITM2B, ADAMTS17, KCTD14, B9D2, TPK1, NOS1, MTMR10, SACK1A, LZTFL1, SMAD6, MB21D2, SHBG, GLP2R, ZNF83, RBKS, SESN1, TCP1, SOWAHC, TENM3, TMEM154, GGH, RAD21, DKC1, HMGA2, OGFOD1, PSMD2, LYAR, SLCO1B3, CALB2, SNRPD1, RUMY1, ELP6, PBLD, CEACAM19, CDH6, AAMDC, CNTN1, FZD6, CRIP3, AKR1A1, CNTN4, TMEM42, NEK8, SLC1A1, EIF3J, EXOSC4, CHDH, MSRA, STK35, REPIN1, LMO2, EIF1AD, SLC5A9, PRRT3, UBQLNL, TSR1, GPR68, NICN1, AGBL3, IQCK, AVEN, PAICS, FYCO1, DHRS12, CHKA, TGFB1, ADORA1, OVGP1, PIERCE2, TEX10, IMPG1, SQLE, HAAO, NUBP1, AMY2B, MMP15, GCLC, PARP3, CGGBP1, SETDB2, NAA50, KAT2B, CYB561D2, CCR9, CBX2, MAD2L1, REPS1, MYO1B, PROM1, TMEM220, ACY3, CYP20A1, RAB19, TMEM140, TXNIP, IGF2BP2, THUMPD1, TBC1D2, NDUFA3, PSMD11, CDC45, ACAA1, TWIST1, ZNF563, POLR1G, PSMA7, GJA3, NOC2L, TTC38, KLK8, WDR74, CEP55, CDH13, TMEM158, SORBS2, MFAP5, CLU, HEMK1, TBC1D5, SEPSECS, ZNF365, ERLIN1, TFRC, MUC3A, PSMD7, ZBTB18, EPM2AIP1, CCT4, SPNS3, CAND1, CFAP91, HYCC1, GALNT16, NPRL2, CCDC171, ACAT2, ELOVL4, AGO2, WDR48, MAP3K20, PSMD1, ZW10, CYP4A22, CMKLR2, LRRC31, PTHLH, PTPN18, NKRF, NUDT11, FHIT, ZNF596, USP4, TRNT1, SMOX, TDG, ZNF76, ACTR8, MPND, SNW1, ZNF747, USP32, IDUA, RAF1, GSC, KRT6A, DOCK8, FOSL1, STX18, CPO, TM4SF18, BIRC5, SERPINB2, DNAH7, ATP11B, GTF2H3, CSE1L, GPR158, KLF7, ERO1A, FUBP3, ZNF19, TBPL1, YARS2, STRAP, MCF2L2, AKR1B10, RILP, GPD1L, PARD3B, NME9, DHCR7, FAM220A, NDUFAF3, CDR2, PHF20L1, HMGCL, RAD23B, NOP14, TEX264, NCAPH, FUZ, PRDM1, EIF4H, NRARP, ABCE1, CRBN, SLC44A1, HNF4A, MRAS, CRYL1, KDM8, ETFBKMT, NFIB, HK1, CPSF2, ARL6IP5, BBIP1, DYNLT1, BEND7, LHPP, ATAD3C, HYKK, P4HTM, MAGEA6, SMDT1, NEK3, EIF4E3, C2orf15, SLCO1B1, RPS27L, CBARP, SLC13A5, AREG, CCDC160, HSD3B7, MRTO4, TAF2, CABLES1, HRCT1, SELE, HS3ST3A1, MED30, RANGRF, MAPKAPK3, RPF2, YES1, CDK20, ZNF709, CKAP2L, TMEM139, DENR, CYTL1, WDR35, MAP4K4, ELMOD2, CCDC13, SLC25A26, COG7, FUT1, ATXN7L3, ARHGAP26, HSF1, PLAU, PRMT5, STK3, CCDC71, CSNK1E, SRP68, BKGD, KRT82, CACNA1D, CFAP70, MARK2, JAG1, CMAS, EPB41L1, PGAP3, TLE2, ITGA5, IFT38, NIFK, TMPRSS11E, COA3, MAPK6, KANSL1L, ANG, DAO, COL13A1, ACBD4, SUCLG2, SARM1, CCDC30, DNAJC4, HMGCS1, ENTPD7, NRXN2, ANKS4B, PRPF19, MFHAS1, FAM185A, BORCS7, PARP8, S100A12, KCTD15, DDAH1, NDEL1, SLC27A2, CCT5, WDR93, IL11, FAM149A, DDX21, TMEM63A, ZNF706, LMBRD1, RCE1, DDO, GPR108, QSOX2, VWA5A, SEMA3B, BTBD10, MAGIX, BCO1, MXD4, FAM161B, RUNDC3B, RECQL, MMP1, HCAR3, SCP2, SSRP1, CDK6, DPM3, STARD4, MYO5A, TMT1A, RNASE4, IVD, SDSL, PGF, DDIAS, RAB11FIP2, SCMH1, EIF4EBP1, EHBP1, COL6A1, OMA1, LIPK, DNASE1L3, TIGD6, IL1B, FIG4, EEF1D, TMEM132E, KLHDC9, NIP7, CENPL, KDM5B, EIF4A3, CKAP5, TMA16, CD109, ZFYVE9, TFG, CD44, R3HDM1, HMGA1, LRP8, VCP, MPC2, RPP40, SAMD8, FBXO45, ALDH2, PHYKPL, DNAAF4, LRGUK, FRMD3, TSPAN1, SYNCRIP, NEIL3, F2RL2, CCNA1, CFAP410, CCDC198, RELT, DPP3, MTMR14, COL4A6, FAM47E-STBD1, SPRR1B, CCDC159, KCTD5, IVL, JADE1, DLL1, ALPK1, FXR1, KLF2, C10orf90, CBX7, DELE1, XPC, SLC44A2, KBTBD2, DPF1, PERP, BDH2, YPEL2, TNNT1, KIF12, TUBA1C, DNAJB6, ZSWIM7, IFT88, SET, ALKBH7, STK36, KCNK5, SLC27A1, ELL2, PGPEP1, UBE2O, CEP19, IQGAP2, CLRN3, HMGCR, HGD, CKAP4, RAB20, RAB17, ZNHIT1, DENND1C, EFCAB13, RGL3, DUSP15, ZNF691, KRT6B, CYP21A2, NOTCH3, C1QTNF3, TADA3, TDRD3, ZCWPW2, TEX9, SACK1G, NRBP1, N4BP2L2, ZBED2, TRIM38, PES1, PITPNB, TTBK1, CYSTM1, CYP4V2, TMEM217, AQP6, ZNF100, METTL9, GEMIN8, TK2, CSF3, HJURP, AKR7A2, RNF5, LGALS2, TLR3, METAP2, SPATA6L, CEP120, CREBRF, PPP1CC, YWHAZ, REPS2, CCDC125, NDUFA2, EN1, TUBD1, CRACR2B, CHST5, C20orf96, EGFR, SCRG1, HTR7, AK9, SMAD9, FKBP4, B3GAT1, MPC1, LRP2BP, ADPRM, CCDC86, JARID2, METTL15, POLR3G, PRICKLE4, TMEM243, MKRN3, RIBC1, PGBDF, COL17A1, TCAIM, BCR, DNAI7, ABHD11, MAGEA3, RAN, OTUB1, CLN5, CFAP99, CIP2A, NOL11, SRSF9, SPATA13, NPM3, KGD4, ZNF540, OGG1, CRKL, G2E3, RSPH1, XRCC2, PHF11, FDX2, AKAP7, DDAH2, ATPAF1, PLLP, PWP1, GLB1L, B3GALNT2, ZFHX2, ENTREP3, PPP2R2C, GNPTG, EPB41L4A, DNAJC22, ARSI, ABCF1, NOCT, GDF15, MMP10, FAM228B, CCDC88C, IL1RAP, B3GNT5, TMEM219, INTS13, ERVMER34-1, SUOX, METTL27, MTSS1, CFAP69, SLC2A1, VPS11, MTIF3, PDCD11, AVPR1B, EIF5A2, ISG20L2, VDAC2, CD163L1, CLEC4F, B4GALT2, ZMYND15, CFAP184, STXBP4, DENND2D, CARD18, ZNF740, EXT1, TMEM82, KLHDC7A, C4B, ADGRG3, DZANK1, TTLL9, GPD1, SELENOI, GLT8D1, DENND6B, BCLAF3, HDGF, TMEM132A, PRUNE2, ANKMY2, AKR1B15, IFT172, PLA2G3, WDR19, MVP, NOP56, CRYZL1, RAE1, NEK11, LCA5L, AIMP2, GPATCH4, CUBN, PTDSS1, RAB10, BBS12, ESRP1, CMC1, EPHB3, HIC2, GPR55, KPNA2, TGS1, TRIM16, RNF217, FOXK2, ADCY3, DYNLT4, TMEM185B, DRC3, NKX2-5, LRRC42, CCT6A, ADK, PRKDC, KIF3C, MSANTD3, PRR15L, ARHGAP6, PARD6A, ID2, PRKAB2, INCA1, RCOR1, TMEFF1, TTC39A, LRRC38, EIF3B, FAS, ETF1, NAGLU, NOP2, KCNJ3, DUSP23, CIITA, FUCA1, YPEL3, RRS1, SLC25A35, C9orf50, ANGPT2, GJB6, NSMCE1, EPOR, PSMB10, NDUFA5, CPNE9, CXCL16, ZC2HC1C, GAL, TMCO4
